Paper: PMC6394056
Gene lists read by software from the paper's tables and supplementary files (Rummagene). Names were converted to human gene symbols, whatever the organism studied; row order is not kept.

Column: 13567_2019_634_MOESM5_ESM.xls-Add_file_5-gene_symbol
Caption: DEGs were identified in spleen tissues between mock- and PCV2-infected YL pigs, of which **5**  Additional file 5. Detailed information about DEGs
Genes (76): MX2 METTL18 MAP3K11 PALMD FAXC CRB2 PLAAT3 CXCL13 ADRA2C ZNF319 ACTC1 CYCS RSAD2 PTGES3 AHNAK2 DBI PDK4 XDH SLC16A7 NREP NUBP2 FLNC ZNF518B LTB4R PLCXD3 CHST14 SERTAD2 RWDD1 TTC22 SPCS1 ABTB1 GJA5 ADGRG5 SFT2D3 CCR1 F13A1 INO80D ENC1 JCHAIN CYP1A1 ADRB3 ZNF518A SLC46A1 OAS1 CD207 LTK ADCY7 GPRASP1 ZKSCAN5 SOCS5 NUDT15 TRIL PSAT1 P2RY13 PSMD4 DAAM1 CMTR2 ZNF688 CACYBP LRP1 CAMKK1 OAS2 KCTD12 CD81 COL18A1 KLF11 SARM1 SDS HGF GRIK1 TSPAN11 CPT1A GALNT10 MALL LRRN3 RYR2

Column: 13567_2019_Article_634.nxml--Gene
Caption: The expression pattern of 1**2**  Detailed information of the twelve DEGs selected from the results of RNA-seqSOCS5KLF11OAS1OAS2RSAD2MX2PTGES3CYCSHGFCXCL13ACTC1XDH
Genes (12): ACTC1 CYCS OAS1 RSAD2 KLF11 XDH CXCL13 PTGES3 SOCS5 HGF OAS2 MX2
